Source: Rummagene, which extracts columns of genes from supplementary tables. Genes are given as human symbols even where the study used another organism, and not in the table's order.

Genes (71): CHIT1, PGLYRP1, MS4A3, TPST1, PCOLCE2, ERICH3, TACSTD2, S100A12, DMTN, ZNF683, WFDC1, GPNMB, ORM1, HBQ1, DEFA4, HPR, PCSK9, ADGRG1, PTGDR2, CEACAM8, LCN2, OLFM4, CRISP2, MSR1, ELANE, PDK4, MYL4, OLAH, OLR1, CAMP, MMP8, KCNE1, DEFA3, EFNB3, SLC1A7, INHBA, ORM2, IL1R2, ID1, DAAM2, HP, BPI, COL1A2, PPARG, S1PR5, ATP2C2, MMP9, MCEMP1, MPO, TCN1, GPER1, LTF, ARG1, VIT, SLCO2B1, FN1, EMP1, CA4, CEACAM6, DEFA1, VSIG4, ACOX2, CTSG, MS4A4A, SPP1, BEX1, ABCA13, IDO1, SERPINB10, HTRA3, COL17A1
Column: JAD-18-172.nxml-Table_1-Gene_Symbol

Paper: PMC11752674
